Source: Rummagene, which extracts columns of genes from supplementary tables. Genes are given as human symbols even where the study used another organism, and not in the table's order.

Genes (940): MIS18A, CAMK1, BANF1, TLCD3A, AEN, WDR4, PSMG1, SDC4, TNFRSF11A, FAM216A, HSD17B10, TNFRSF8, MCM7, E2F2, EXOSC8, RRP1, CEP83, TWSG1, FEN1, TXNDC17, HMMR, MYC, WBP4, FOXP3, PUM3, PSMC3IP, APEX2, CENPO, PIGW, POLR2H, CCNB1, GINS4, DESI1, RPUSD1, BCL2L11, BARD1, ENO1, LSM3, BAG2, EI24, LCMT2, NLE1, DENND3, PGD, EPAS1, SACK1D, H3C8, B3GALT6, SPDL1, CSF1, TPX2, KIF15, POP1, NEIL3, FTSJ1, E2F7, SMC2, UBE2M, ATP5MC1, SLC16A1, POLR1F, PPIH, CENPV, PTRH2, DIAPH3, TSR1, FANCL, TOMM5, ARID5A, ATP1B3, CDCA7, CALU, SAMD10, DDX39A, IGFBP4, RCN1, RAD23A, KIF20B, SAMD1, SCFD2, GNG8, CENPL, GCLM, RPL12, ZW10, DCLRE1B, GBP1, LARP4, TMEM192, BCAT2, EIF4E, CD200, SLC25A22, SIAH2, TBC1D24, GLA, NFKBIB, TTLL4, DOLPP1, TTF2, RCAN2, SLC35F2, NOC3L, HPGD, ROMO1, CKS2, IL2RA, PTP4A3, NDC80, FKBP4, THOP1, MAD2L1, IL17RB, IL23R, PLK4, IL4I1, SLC9A7, MKI67, CCL22, XTBD1, ZNF367, AFG2A, UEVLD, CGAS, GINS2, NSDHL, HAUS2, UTP4, HDIP1, STIP1, SSRP1, PSAT1, TFB2M, ISOC2, RUVBL2, DPH2, NOPCHAP1, USP31, CCND2, PLCXD1, SORD, HNRNPAB, NME1, NDUFB6, F5, CD69, MYBL2, RGS16, DNA2, DLAT, KNOP1, FASN, DUSP14, FOSL2, COLGALT1, FOSB, EIF4G1, SCCPDH, TTK, CDCA8, PDSS1, CASP3, PLPP1, NCAPD3, POLQ, SPC24, MRPL18, DHRS7B, KCTD17, DTL, SYNJ2, BLVRA, B4GALT2, STIL, SAE1, CHCHD2, GABPB1, CENPE, FANCD2, TRAP1, TFAP4, CHAF1B, ALDH18A1, YEATS4, NCAPG, PPA1, MRPL12, TSEN2, PES1, ORC1, HAT1, MRPS26, ACTL6A, TIMM21, SUV39H1, PSMA2, CCT5, MCUR1, ABCC4, TALDO1, RFC5, BRCA2, BMAL2, HRH2, RAD51C, TIMM50, CIP2A, ASPM, ZBED2, HIC1, GAN, PSMB6, ATP8B4, ADRM1, WDR3, PSPH, PLK1, ICMT, MPHOSPH6, NIP7, IRF8, HOMER2, SLC25A33, BRIX1, PDCD5, MRPL3, PPP5C, LIF, CHSY1, RIOX2, KIR3DL2, MRPL4, WDR76, SPIN4, H2BC3, SLIRP, SLC39A8, ENDOD1, MCM8, AHSA1, ALDH1B1, KNL1, CDK4, LRRC42, BRIP1, CENPP, FRMD4B, MRPL11, SCD, NDUFB3, SKP2, RBM28, AHI1, CDC6, EXOC6, KIFC1, ABI3, KIF14, ELOVL6, PBK, DOT1L, PINX1, UBR7, GMDS, RAD51, NUDCD1, BCAT1, BIRC5, PXMP2, HDGFL3, RPL26L1, MCM3, LMNB2, FANCA, RAB19, SFXN4, MRTO4, MICAL3, KIF20A, IMPDH2, MRPS33, SGO1, TIMM10, MMD, DLGAP5, H3C15, GRWD1, HASPIN, LYAR, GEN1, POLA1, PAQR4, DMXL2, SPAG5, MTHFD1, TNF, FANCI, YIF1A, CRELD2, CXCL9, DARS2, GSTP1, GPR65, RRP15, GRPEL1, UNG, SMYD5, GBE1, HPSE, AKR1A1, ZWINT, SFR1, NXT1, FOXM1, PRDX1, PRMT3, MYBBP1A, WDR46, MTHFD1L, H2AX, NSD2, RFWD3, SDF2L1, LDLR, CD151, RPL7A, CDCA7L, BUB1, LTA, PSMC3, NET1, CYCS, ASF1B, UHRF1, POLD2, CENPI, WARS1, CHID1, PSMB5, GPR180, NOLC1, CAD, UTP15, CEP76, C4orf46, GEMIN4, CLIC4, RFC3, MMS22L, BLM, DONSON, MRPS17, CKAP2L, UAP1, NQO1, IL21R, DDX21, PAK1IP1, LDHA, CHKA, SRXN1, SLC19A2, SKA3, PMM2, CD40LG, EIF2B3, PRELID1, METTL1, HCCS, PHF5A, RRBP1, KNTC1, LONP1, NOM1, PRPF4, PTGIR, BNIP1, ENY2, URB2, PM20D2, TAF4B, POLA2, TUBG1, GNPNAT1, CCNE2, UTP20, ZMPSTE24, CCT2, WDR43, POLR2K, CNOT9, LACTB, TYMS, TCOF1, PPRC1, DPP3, CCNF, ARID3B, RPL32, CBR3, LARS2, HSPD1, WDR12, EIF4A3, NDUFAB1, CD320, NFIL3, PIGA, NHP2, TRIP10, KIF18B, KPNA2, IRF4, KNSTRN, PRIM2, DCTPP1, MELK, BUB1B, SLC29A1, ORC6, CD70, GPATCH4, PGK1, BCCIP, FBXO4, TBL3, CCNB2, POLR1A, CD109, P4HA1, SEH1L, SRD5A3, H2AC4, C11orf24, PDCD2L, FH, BYSL, CD83, PIM3, CCNA2, PRMT5, CSE1L, MTBP, RPS26, ALG3, CCNE1, GZMB, ZWILCH, MRPL15, VBP1, IPO5, NDC1, SNX10, NINJ1, RPL21, LIG1, POLE3, ABCF2, SKA1, GMNN, ATAD5, TMA16, CDT1, LETM1, CISH, RPF2, NEDD4, PPIL1, CYP51A1, PHB1, RRS1, AIMP2, WEE1, HMGCS1, CEP85, JAKMIP1, EZH2, MRPL24, GCDH, EBNA1BP2, EGR3, FNDC3B, UQCC2, ARL13B, IL12RB2, RNASEH2A, ELOC, GFUS, PNO1, RRP12, MSH2, NCAPH2, TNIP3, TOMM34, KLF11, CENPA, TAF13, MAK16, CXCL10, MCM6, PAK1, BRCA1, EBP, MRPL14, NEDD9, TRIAP1, HSPA14, EEF2KMT, HIVEP3, TRIP13, CCL20, IKZF4, ATF5, ZGRF1, RNF157, PSMD14, ZDHHC14, GPAA1, UMPS, C1QBP, ARMC6, FASTKD4, FIGNL1, CLUH, CCL4, FZD3, MCMBP, MTMR2, THOC6, STX11, KIF11, ACACA, CPAP, DPYSL2, CDCA4, CENPW, CTNNA1, GNA15, INCENP, MTFP1, SLC27A2, MCM5, CEACAM1, POLR2I, HAUS8, SLC27A4, ERI1, H4C4, MRPS28, BCL2L1, AHCY, PSTPIP2, PHF6, TNFRSF4, WDR5, SEC11C, EGR2, RAB11FIP1, GINS1, NUP155, XYLB, BOP1, NR4A2, MAD2L2, LRR1, MOCS3, TNFAIP2, PCNA, SNRPF, MMAB, NT5DC2, CCL1, NOP56, HJURP, MIMS1, HELLS, ZDHHC9, RCC1, TIMELESS, SGO2, LANCL2, PWP2, DNAJC9, CDC20, CLN6, UBE2C, RAD1, MASTL, CLPB, CYP1B1, ANKRD13B, MIIP, CEP55, TTLL12, TFRC, CKS1B, HK2, ZNRD2, FADS1, SLC1A5, SLBP, CDK2, RTTN, E2F1, RANGRF, GGCT, DNAJA1, WDR36, CCT4, IFNG, SHCBP1, MAPKAPK3, GNL2, PRIM1, NOC4L, PER2, PIM1, NCR3, GINS3, TNFRSF18, CCL4L2, NETO2, HSPH1, GOT2, IDH3A, LRRC59, CEP15, LACC1, ANP32E, SLC7A1, CD274, BCS1L, KIF21A, UBE2T, SLC38A5, SLC25A5, FANCG, RMDN3, RRM2, TEX30, KIF4A, POLD1, LSM4, SOCS3, MAGOH, VDR, SNRPD1, DSN1, MORC4, UTP11, RGS1, RFC4, INO80C, BRI3BP, LMNA, MEA1, KDELR2, GTPBP4, CIT, YRDC, ANLN, CHEK1, WDHD1, DCUN1D5, LAPTM4B, HPRT1, ALYREF, PRR11, MYO1D, PLAGL2, TUBB4B, COA6, IPO11, CENPF, PRC1, BCL2, TOMM40, CENPM, ICAM1, CENPU, CENPN, NCLN, TNFRSF9, TFAM, SHMT2, C18orf54, MAP3K8, IPO4, DHODH, PFDN2, AKAP1, KIF18A, MSH6, NUF2, ITPRIPL1, TIMM23, CDC7, ETS2, PDE4A, UBQLN4, PANX1, BZW2, EIF5A2, H1-5, FAM111B, KBTBD8, TIMM13, NOP2, TMOD1, NUP88, VDAC1, CALML4, POGLUT3, ARPC5L, DDX10, CABLES2, SMIM13, LRRC61, E2F8, NUDC, UBAC1, NAA15, DGCR8, NAMPT, ODC1, MRPL54, NUP93, TBX21, UQCRH, TICRR, POMGNT1, ASPHD2, CCDC124, DDX3Y, MSH5, CCL3L3, GNL3, PSMG3, H1-1, NCKAP1, B3GLCT, SLC25A32, SEMA7A, CDKN3, LTV1, ARHGAP11A, EMC6, MTAP, STX3, IER3IP1, PDP2, NPM3, TSPAN5, PAICS, MRM2, DMC1, URB1, RAD51AP1, HMGA1, H3C7, MRPL17, CISD3, PIGU, ELL2, ARHGAP31, RIOK1, STMN1, SLC25A19, KIF23, NFKB2, TOP2A, RANGAP1, LMNB1, SFXN2, NUP37, SNRPB, WDR18, CCT3, RBBP8, NUSAP1, CDC45, EGR1, KLHL8, IL18RAP, FASLG, ESPL1, CDCA2, SLC7A5, CSF2RB, AURKB, PDE7B, CCT7, SLC37A3, POLR2D, CDCA5, NCAPH, TIPIN, H3C6, ELP5, CCDC86, CTPS1, RFC2, TRUB2, NASP, FIRRM, ATAD2, VARS1, ABCE1, BCL3, CYB5A, PTGER2, SELENOI, PLOD1, NUDT1, NDFIP2, MCOLN2, FXN, ZMYND19, MCM4, RBBP9, NCAPG2, DHRS3, DUSP6, EXO1, MRPS34, PRMT1, CHAF1A, TCF19, NUP35, TK1, DHX37, RRAS2, RANBP1, CEP152, DUSP4, RELB, DNAAF5, DHCR24, COPG2, PFAS, POFUT1, VMA21, RAB38, BCL2A1, MCM10, OAT, GMPPB, RMI1, CTNS, CENPS-CORT, UTP14A, TRAIP, PPAT, SQLE, KIF2C, PALB2, SRM, HSPBP1, PNPO, DHX33, WDR62, NOP16, NUFIP1, PPIF, HAPLN3, ADO, BOLA3, PUS7, EIF1AX, ZNF511, SNAPC1, NFKBIE, IL22, NOCT, GTSE1, EIF2S1, CDC25A, CDK6, DEPDC1B, QNG1, RRM1, IMP4, SLC39A14, NOP14, DUSP5, MCAT, FHOD1, DHCR7, ESCO2, GART, TMEM97, LRP8, NOL6, TOMM22, WARS2, ADPRS, RAN, DTYMK, COPRS, MYBL1, IL4R, MANF, EXOSC5, TNFSF14, UCK2, CDK1, CREM, FSCN1, ERLIN1, MB21D2, TSLIG3A, PMAIP1, RAD54B, XCL2, IFIT3, FARSB, PGAM5, BATF3, CDIN1, IL1R1, WDR90, PHLDA1, DKC1, IER3, NUP160, SMS, ECT2, SLC43A3, CSTF2, ACAT2, SOCS1, BTG3, MTHFD2, POLE, CLSPN, MCM2, MRPS23, PCLAF, SFXN1, CTNNAL1
Column: elife-23190-fig5.xlsx-Gene_List-Strong_up-regulation_cluster_-_Gene_Name
Caption: demonstrated enrichment of mostly cell cycle processes, cytokine signaling, nucleotide biosynthesis and ribosomal biogenesis (**Supplementary file 5**)  Up-regulated Cluster.List of genes in the strongly up-regulated cluster and pathway analysis results with GO-BP and KEGG databases.DOI: http://dx.doi.org/10.7554/eLife.23190.027

Genes (37): EGR1, MMD, BCL2, BZW2, SMS, CCL1, RNF166, SLC27A2, HIF1A, CD7, PTGER4, CD69, CISH, SHF, AHI1, FZD3, OSBPL3, IL12RB2, SIGIRR, ATP8B4, INPP5F, ATF7IP2, CENPQ, IL2RA, NDFIP2, ELAPOR1, EIF4E, BTLA, IL4R, NFKB2, CDK6, NET1, SDC4, GTPBP4, NAMPT, DDX21, CLYBL
Column: elife-23190-fig1.xlsx-0_5_kPa-GeneSymbol
Caption: and 1011 down and 100 kPa gels (2611 up and 1744 down) (Figure 2B, **Supplementary file 1**)  Differential Analysis_aCD3 Presence vs absence.Lists of genes with differential expression comparing absence and presence of aCD3 stimulation on PA-gels of varying stiffness and Venn analysis of the lists.DOI: http://dx.doi.org/10.7554/eLife.23190.023

Genes (212): SF3B2, COMT, SERTAD2, ATRIP, CCDC18, BTF3L4, NDUFV2, B3GNT2, ICE1, CDC37, OTUD3, PTPN9, MED26, HLCS, ST8SIA4, SLCO4A1, ETV6, BAGE, MRPL1, EIF4E2, PITRM1, NCKIPSD, GNL3L, FADS1, BCL7B, SLC25A43, DDX19A, METRN, METTL2A, SCAMP3, MCU, KIR3DL2, AKT1S1, DERL2, OAS3, CCNI2, OSTF1, SART1, SLC3A2, SUSD6, NFE2L1, ATP6V1B2, GCNT1, FOXRED1, ID2, NCKAP1, STAU1, ABRAXAS2, LYSMD2, RPP25L, RELT, IGFBP4, LPP, KIAA1958, MCRIP2, LRRC61, RPS10-NUDT3, PPP1R15B, MRPL38, SLC25A13, MLLT11, PARP9, RNF130, CEP76, GCFC2, MTCL3, KIFBP, RNF6, SERPINH1, SREK1IP1, METRNL, CEP112, SIK2, POP5, CPPED1, ABITRAM, LCLAT1, DNAJB12, ATP2C1, FOXK2, MAP7D3, RAP2A, C5orf34, RAB7A, CD276, SLC25A12, CDKAL1, PEF1, STK26, IRGQ, RACK1, CYREN, GPRIN3, PVR, MRPS18C, GALR2, CEBPB, STK17B, SPATS2, EHD4, GTF2A1, BAP1, RAB21, MTDH, CEP57L1, BRD9, CMPK2, DEXI, SCO1, ST3GAL5, MIER3, ATG101, OTUD7B, CARNMT1, FARS2, RPS25, ACADS, ARIH2, BRCC3, IL26, KPNA4, RBBP4, PDGFA, PHYH, RPL12, RAI1, DNAJC25, MIPEP, MRPL33, SGPP2, EMC7, SELENOK, MAP4K3, G6PC3, SERPINB8, GMFB, DPAGT1, POLRMT, PLA2G4C, MYO1G, DDB2, EPB41L4B, FUBP1, NEDD4L, FKTN, KLF11, DUS3L, HAVCR2, CYTIP, DOLK, HCFC1R1, OTUB2, DENND3, KICS2, KIF5B, HOMER1, PPP6R3, SRFBP1, MAPKAP1, FBXO30, NIT2, FSCN1, IGLL1, RANBP2, SLC31A2, POLR3A, RNF5, C1orf174, SMOX, INTS9, MUTYH, TASOR2, C8orf33, IL15RA, KCTD17, CXCL9, METTL21A, SFMBT2, RHEB, ARMC5, ZNG1E, COIL, ST3GAL2, ATP6V1C1, GDAP1, MACIR, CUL2, MATCAP1, C21orf91, PRR3, JOSD1, SETD6, DENND10, SHLD2, SLC41A2, SERPINE2, NIPSNAP2, NLRX1, DDX28, AIFM2, ARL5B, PGAP1, ACSL1, CCL17, HSF2, DDX39B, DNAJC3, CLIP1, GRAMD1B, METTL16, ERCC8, ARK2N
Column: elife-23190-fig1.xlsx-Venn_analysis_-_Up-regulated-246_elements_included_exclusively_in_6_4_kPa

Genes (756): RAD54B, CHTF18, NPHP4, GSS, ACO2, OPA1, IFI27L1, CCNB1IP1, MOCS2, APP, DHX32, BCAT2, PEBP1, ARL4A, FBXO4, CDC25C, RUVBL1, KIF4B, FKBP2, H2BC15, MMAA, MOCS3, HNRNPL, RPP21, RPS6, RPRD1B, DHX30, ALMS1, NTAN1, MLX, SPCS1, RGS9, RPS5, SNUPN, GPS1, NUDT5, MRPL16, ISCA1, MAPDA, ATP5F1A, CCDC15, EEF1A1, CBX1, CENPA, SMARCA2, BTG3, ASNSD1, PDXP, AIRIM, AQR, HDAC2, CD226, POLR3C, MEX3D, SFT2D1, RNF138, SEMA7A, DERL3, FAM174C, NOP9, FAM216A, IL3, DEPDC1B, SS18L2, CLPP, MRPL19, DDX1, ASRGL1, PDCD1LG2, AGO2, H2AC19, H2AC17, EMD, GUSB, MYDGF, RAB5C, ITGB1BP1, H3C15, RPGRIP1L, PSMB4, KEAP1, STK38L, GCA, AUP1, RNF167, ENTREP3, INPP4B, KDM6B, RIBC2, LPCAT1, CHST14, CNOT1, BLOC1S2, CCDC138, NUP43, DNAJA3, CENPK, NMD3, GTF3C5, PSMC5, AIMP1, RABL6, RPL41, EIF2B1, INF2, PHOSPHO2-KLHL23, CCDC77, KIF18B, PDE4B, MMGT1, DPM1, NUDT14, MPND, PRADC1, PMPCA, COX7B, RTCA, ABCD3, ARPC1B, CABLES1, DNAJC18, NAA38, CPNE2, HGH1, EXOSC7, SAP30, CNBP, GTF3A, CNOT10, SETD3, C22orf39, PHKA1, HDDC2, PUS3, NDUFB2, SNAPC5, RGL1, RWDD1, METTL5, ALKBH2, POLR2L, GADD45GIP1, H2AX, EGR3, SOAT1, RILPL2, ALG9, CAP1, PPIB, RBM15B, RPA1, MAPKAPK5, C19orf47, ARMC6, DBF4B, ATPAF1, GHITM, RBM27, SLC30A4, IARS2, CALML4, FANCE, BSG, RPS19BP1, RPL35A, SMG8, RSRC1, ELOF1, IL17A, RPS24, PAF1, SLC25A34, CCDC117, SMARCA5, HSPB1, ANAPC10, SAC3D1, NDUFA11, MIS12, LAMTOR5, RPL3, B3GALNT2, ACADM, EBI3, RMI1, RABEPK, CHAMP1, IRF1, ROCK2, ACTG1, IKBIP, GDI2, C21orf58, NUP50, MRPL46, GMPPB, MED11, ORMDL2, SNX8, PPP2R2A, H2AC21, MIIP, KIAA1143, FSAF1, RPS9, LCMT2, SPC24, CLIC1, SPTLC1, LIMK1, NDUFA9, LARP1B, MRPS9, KIF21A, CXCL13, SNTB1, TSLIG3B, CREB3, COPE, COPS9, RPL4, FASTKD1, MBNL3, GLE1, KATNB1, PDZD11, RPS17, CABLES2, KLHL26, BLOC1S5, L3MBTL2, PLRG1, RB1, POLR3E, POLD1, BRD2, NOP10, PLEKHJ1, MAFG, LCP1, FASTKD3, FAM162A, CDK8, FAH, CFAP298, MRPL35, IFI30, DCTN6, AP1S3, NRROS, AGPAT3, ELP5, MRPL21, NLRP2, CIAO2A, MTX2, SRGAP2, PGM2, IQGAP1, ITM2A, KCNN4, NDUFS3, ALG8, NDUFB10, DNAJA2, CEP78, PSENEN, LNPK, MDH1, KHDRBS1, FBXO43, EIF3M, EIF2B2, RAB27A, ANAPC15, CCDC34, MBOAT7, CCDC9, PDE4A, H3C6, CBX5, CMPK1, H3-3A, CHERP, RNF224, OGFOD3, NDUFB1, GAPDH, CHEK2, NDUFB11, UQCC4, CCNB2, CDC23, NEK4, DNAJC6, PSMB9, POLD3, METAP1, FUOM, NECTIN3, PDAP1, MRPL9, PRMT2IP, SAMD1, RPL24, PRDX6, NEIL3, MRPL51, COX17, HSDL2, SLC25A14, RBM18, CPOX, SEMA4A, GAN, INSL3, MRPS27, ITPA, INO80C, CEP135, CHCHD1, H3-7, ERCC6L, EBPL, ORC3, KMT5A, ATP13A2, MT2A, CBR3, SDHB, DHRSX, KAT2A, PSMG2, DENR, QTRT1, HAX1, GEMIN2, LSM5, ITGAM, GRSF1, CBR1, NUP210, XTBD1, NCBP2, MRPL45, PELP1, NUDT1, SLC52A2, HADH, MVD, FDXACB1, DCTD, SPRYD7, HPDL, PPIP5K1, RSPRY1, CAMK1, MED31, MIMS1, DDX41, ATP5ME, RPS21, CENPS-CORT, CASZ1, PTPN1, EPRS1, CZIB, SFXN5, NDUFB3, CEP72, AIF1, RHNO1, GNPTAB, NCOA7, IFT46, ATP5F1C, SSX2IP, AP3S1, NIF3L1, SSB, PTGIR, GCDH, PIP5K1B, NEK6, CAMKK2, RAE1, GTF3C4, E2F3, SMIM20, BAG1, IL1A, PARP2, GPSM2, CRKL, FOSL1, RPL35, CCDC167, DNAJC8, SUB1, DCPH1, GFM2, GNL1, HTRA2, LONP1, WDCP, NUP37, SUPT4H1, NVL, C19orf53, CMAS, HPF1, AKIP1, S1PR2, NCOA4, SURF2, COPB2, M6PR, KBTBD8, H4C9, H2BC12, SLC39A3, ADSL, CEP15, BAG6, SRI, RBM19, KIAA0040, RPS13, ARF1, DNTTIP1, KIF22, COG8, PDLIM5, KIF3B, PFDN1, HSBP1, GRAMD2B, ADNP2, BICD1, RPL10A, PHAF1, PHLPP2, CDKN2C, MRPL20, COA7, DRG1, MOB1A, MRPS25, KIAA0930, LSM11, PRPF8, NAA20, HMGB2, BOLA2, CWC22, INTS11, SLC35C1, PRPF31, SRP9, MRPL2, SNRNP27, DCXR, FECH, RPL9, MRPS5, IL13, ALDOA, PLCXD1, CSK, MDC1, RBFA, KLHL8, RAD51D, PRRG4, SIMC1, ITGB3BP, INTS13, REEP4, LMF2, SRSF9, JPT1, FEM1A, IDH3B, AP2S1, PLS1, GPANK1, ECE2, DDX50, RPF1, GLRX5, CIITA, MND1, ACTR1B, RMI2, ECSIT, FLNA, COX5B, LPCAT3, PRXL2A, CDCA3, RNF126, GEMIN5, AGMAT, CISD1, SLC30A5, NCAPH2, MTF1, ATF3, SUMO2, NDUFA1, CDKN2D, HIRIP3, ASCC2, ACAD9, HEXB, RECQL4, NCAPD2, H4C12, SREBF2, NIPA1, SHMT1, SLC25A15, RNASEH2C, BBLN, ERG28, HEBP1, AEBP1, RAB1A, CCR8, C11orf24, CNKSR2, SGCB, PPP2R3C, RBM10, FKBP15, PRPS1, HMGB1, AK6, MYG1, NARS2, ATP5PO, SNRPD2, PMVK, SENP5, CPSF4, TIGAR, DDX54, DR1, SIRT6, CYRIB, ATP5F1D, R3HDM1, NDUFV1, PRRC2A, ELK1, GTF3C2, PRDX2, CTSH, RBM42, GPR6, GLO1, AACS, EIF4G2, COG2, PKP4, APRT, RPAP3, COX18, RPL39L, EIF3D, FSD1, FKBP11, MIEF1, GPX1, SIRAL1, PDIA4, HPS6, FAAP100, DNPH1, ICE2, DHRS11, SRP54, MDN1, DFFA, FRG1, POGLUT2, EMP3, HAUS4, NFKBIE, SRXN1, NKRF, STAP2, PCCB, GAR1, LRRC70, LRRC42, BCL7A, RHOA, SMN1, MANEA, SLC25A6, SLX9, KCNH4, COA6, H2BC3, PSME1, PUS1, MZT1, H3C2, MIX23, PKNOX1, SF3B6, NCOA3, NOL9, PEMT, RECQL, MAP9, SMG5, SURF6, RPA3, PABPC4, DCAF13, DDX20, SLC15A4, FIBP, SELENOW, PHAX, DYNLL1, NKIRAS2, ATP5PF, DNAJB5, CRLS1, GIT1, MRPL39, CYB5R3, ACD, PI4K2B, STARD3NL, TMEM273, BCL7C, SCAF4, CYB5A, HACD2, DUSP14, SCML2, PPP5C, NDUFS5, PPID, CSRP1, CDK2AP2, SLC35B1, HARS1, RNF26, KLHDC3, IMP3, CENPI, H2AC4, RNF34, LSM1, HDGF, PTPDC1, LRRC45, GON7, CACYBP, SRSF3, MPV17L2, SUCLA2, MBIP, ANKRD52, JTB, DMAC2, RRM2, BCS1L, RIDA, H4C13, COX8A, CMTR2, ATG3, CIAO2B, PARP1, LACTB2, SUGT1, SRBD1, RALY, RUMY3, LRRC8B, PFKP, POLR2B, DAD1, SPIN4, AURKAIP1, LLGL1, ARF4, NUDCD2, SPR, CDK5, DUS1L, ERCC1, METTL18, HAUS1, ADCY3, HAUS3, GPD2, SOCS7, CARS1, PAFAH1B3, BLTP2, PSMB8, CAVIN3, DPY19L1, ECE1, NAGK, PCNT, HLA-DRB3, KPNA3, MRPS33, SLC16A13, DTD1, GOLIM4, ATP6V0E1, NANP, MAGOH, PTPMT1, ACOT9, SMIM15, GEMIN7, CCR4, SLC39A9, NRBF2, DROSHA, NEK7, JAGN1, RCOR1, RPL15, PDHA1, RAP1GDS1, RRP1B, LSM2, ACOT13, ALG5, FCF1, SEC23IP, H3C11, TLNRD1, IFI35, FZD6, CTSW, CHST7, DUSP7, SUCLG1, DDX46, ELOVL1, ATP11A, BUB3, CYB5D1, PLGRKT
Column: elife-23190-fig1.xlsx-Venn_analysis_-_Up-regulated-851_elements_included_exclusively_in_100_kPa

Genes (1626): STS, SLC12A2, CISD2, IL1R2, DNTTIP2, FOXP3, NME1, CCDC150, RPL21, CDC7, CLIC4, NAT10, NSUN4, E2F6, BHLHE40, KIF18A, RAB11A, CSF2RB, ISG20L2, HAUS8, GINS4, LSM4, CSF1, GMPS, CHAF1B, FOXRED2, MKI67, SNRNP40, SLC29A1, MAD2L2, RAVER1, CTNNA1, PSMD2, MTFR2, SLC35A2, MAT2A, SEC24D, OTUD4, DHCR24, SEC61B, PPIH, CSE1L, DMXL2, FBXO5, PRMT3, GCN1, PTGES3, DNAJC10, IPO9, PRELID3B, GLMN, NOL7, CEBPZ, HAUS6, BCAT1, RNPS1, SNU13, PNPT1, SINHCAF, LIMA1, EMC4, GRPEL1, GUCD1, PAXIP1, NOPCHAP1, IL32, NDUFAF4, PSMA6, COQ4, PYCR1, SHC4, ACOT7, NDUFAB1, CTTN, KSR1, HNRNPH2, REXO2, NQO1, SAE1, HJURP, HNRNPU, OAT, MRPL42, COPRS, DNAJA1, PDSS1, CENPL, NADK2, KIF20B, SHMT2, NARS1, ERAL1, KCTD5, MGME1, RCAN2, EXOSC2, DDX39A, ARPP19, KHSRP, SNX11, COLGALT1, SSBP4, SLC35B4, DHX37, DNAJC7, DNAJB11, NEDD9, POLD2, PIGA, SEC24A, EIF3J, SEC13, PSMA3, EIF3I, RPA2, SLC25A19, DCLRE1A, ANP32E, CINP, PSTPIP2, NIFK, CENPE, FLT3LG, RAD51, RUVBL2, GINS2, ADCY1, SMC5, DMC1, AURKB, ACTR3, APEX1, ARL6IP5, SIVA1, RNF2, CCL20, OIP5, BARD1, LAPTM4B, PPP1R8, APIP, MTX1, GPN1, RBM8A, NOC3L, MAGOHB, MEA1, CENPU, ANKRD40, CD200, ISOC1, SMC1A, SPDL1, NOP14, NIP7, RANBP1, MRPL36, PKM, HSPA9, LDHA, SLC19A2, MDH2, ODF2, HMGB3, RUSC1, RAVER2, IRF4, CCL22, ESCO2, NFIL3, NCAPH, ABCC4, CEACAM1, SLC31A1, RBX1, SMARCAD1, SLC25A5, AK2, DAG1, SRP72, CAB39, PRR11, BLVRA, ANP32B, RPIA, NOP58, SLC27A4, CHCHD3, CEP85, SNRNP25, LMAN1, CDK2AP1, CANX, CTNS, GOLT1B, KIF24, B3GLCT, RPL26L1, CD274, OXSR1, GSPT1, PSMA2, CHUK, ATP5MC3, PPFIBP1, PDS5A, MTHFD1L, FAR2, SH2D2A, F5, NR2C2AP, DTL, RRM2, NUP107, IRF8, ERH, MRPS12, PPIL1, PES1, NAA50, AFG2A, RBL1, CEP295, DSCC1, BLM, SIAH2, PTGES3L-AARSD1, PANX1, LIF, PCGF5, MRPL48, LRR1, RUMY4, GINS3, APLP2, NF2, FERRY3, MYC, SRSF7, NUCLEOLIN, MSMO1, DNPEP, IL1R1, SOCS2, CKS2, ASCC3, SNRPA1, RRAS2, CHRNA5, FH, ALG1, RAD54L, LGALSL, SUPV3L1, SOCS1, ENOPH1, RDH10, FUS, B4GALT5, SLC20A1, POLR3B, ACTL6A, RRS1, C18orf54, SELENOI, GCH1, MRPL37, RPL32, TLCD3A, MPZL1, NAF1, RCC1, ACSL3, AFG3L2, TEDC2, RPS2, PPP4R2, PSMC3IP, CYP51A1, PHB2, PTP4A3, ETF1, SLC35F2, CASP2, DIXDC1, ENY2, PMAIP1, RPL23A, NCR3, INCENP, DDX56, PRC1, IKZF4, CCP110, IL17RB, MCM6, SFR1, AFAP1, SAV1, SLC71A2, ANKRD33B, CDK4, GNL2, RTTN, DPP3, SLC16A1, RBM17, MFAP1, ARF6, DDX10, SCARB1, RAD21, SLC9B2, IL18R1, CNP, MRM3, DNAAF5, NOL10, BATF, SET, IL17F, MIS18A, EBP, RPLP0, HROB, SCFD2, NUSAP1, CCT2, CEBPG, FXN, CENPH, AARS1, CCND3, RMDN3, FANCM, DNM1L, BOP1, MELK, APEX2, SCLY, CIP2A, SPRY1, ECT2, PTPN6, RAP1A, RCN1, MYBBP1A, KIF15, POLQ, ATP2A2, H4C4, DTX3L, SLC19A1, L2HGDH, JAKMIP1, HNRNPAB, IDI1, DNMT1, C1QBP, BCAS2, STAG1, BANF1, POMP, LPGAT1, MSH6, PTBP1, PDIA6, SLC7A5, HMGXB4, GPR65, RFWD3, ARL8B, PSMA5, CIAPIN1, CRIM1, SRP68, GNPNAT1, ABI3, CCT4, HBEGF, FASLG, PER2, ZNRD2, ETFA, SQLE, CCT7, CAND1, IER3, LARP1, ATP5MC1, SMARCA4, RPN2, KIF23, HSPE1-MOB4, IL18RAP, CMSS1, GNG8, MCM5, NSDHL, BCL2L1, DARS1, RPS7, MTHFD1, SHQ1, HNRNPA1, ASF1B, ICAM1, GJC1, ELOVL6, RNF157, PRDX4, MCAT, CHID1, SRP19, FASN, PARL, DCPS, STIL, SCMH1, PSMC2, EMC8, MRPL54, PWP1, PDCD11, ENSA, CLN6, GOT2, KIF2A, NOP16, FARSB, NUP88, BNIP1, AAGAB, MCUR1, NOP56, GPAT2, CD109, STIP1, RYBP, DONSON, POMGNT1, HPSE, SLC5A6, MRPL3, CDK7, OXCT1, HLTF, SLC2A1, RPUSD1, MAGT1, SF3B4, AVEN, HAUS7, MTFP1, DDX18, SLC25A32, RELB, EIF3C, CSNK2B, FGF2, MYH10, CS, FBL, SMAP2, FRMD4B, API5, ALYREF, PDCD2L, LRPPRC, ARHGDIA, NDUFS8, CDK1, AZIN1, NDUFB6, PHEX, JARID2, GPN3, H2AC13, LMNB2, NIPA2, NUP155, SLC7A1, HYOU1, NHS, REL, PRELID1, NUDC, UTP4, ARPC5L, MDFIC, NFE2L3, POGLUT3, BCL2L12, BUD13, PGM1, PFDN2, ORC1, PDIA5, COQ7, BCL2L11, MRPS23, POLR2I, SRRT, ARHGAP11A, MED24, SGTA, DNAJC2, EIF4G1, PPTC7, HSPA4, SOCS3, DBF4, GINS1, RBBP7, MSH5, GMEB1, EXO1, PHF5A, MRPS17, CPSF2, IL4I1, SIGMAR1, MRPS16, PSAT1, NUTF2, SCD, MUC1, BRIX1, CHCHD2, GGCT, DDX47, ACER3, RPP14, DHX33, LTA, RNASEH2A, HNRNPR, RFC1, SNX4, ATP5MF, CORO1C, AGK, GNL3, DLGAP5, NUP153, KNOP1, CISD3, EIF2S2, ATF5, AKAP1, MRPS15, DSN1, LRRFIP1, MRM2, AKR1A1, PNP, SURF4, CDCA7, SPIRE1, HILPDA, RIOK1, NRAS, HDIP1, PPA1, DIAPH3, RDX, GEMIN4, LYRM4, EIF2B3, AUNIP, PLAA, RIOK2, DHODH, GTF2F2, RAC1, CCL4, LIG3, LTB, SMU1, MED1, RAB19, ATXN10, IMPA2, ACAA2, SMCO4, PIGU, CDCA5, PSMG1, DDX52, MAST2, MACROH2A1, PMM2, FOXM1, KNSTRN, POLDIP2, RRBP1, CXCL10, MTBP, SMC3, LARS2, PSMC1, MRPL32, PTP4A1, DYNC1LI1, MMAB, MTHFD2, PGP, NOCT, SHCBP1, EXOSC9, BCL2A1, CGAS, GNE, ISOC2, NABP2, ALCAM, NR4A3, PSMB5, HDAC7, ELL2, SNX5, BORA, CCT8, RBBP9, FLT1, ETS2, NSFL1C, ADAM19, LANCL2, CDC6, KIF3A, ATAD3A, SMYD5, IPO7, PSME2, EIF4G3, MFSD2A, BPGM, PAK1IP1, HEG1, ILDR2, NCLN, IL3RA, SLC37A3, NGDN, PIM1, DUSP6, HYCC1, PSMD7, CTSC, LIN52, SEC23B, FAR1, GSR, SFXN1, DCAF4, CEP97, NEDD1, HSPA14, SERBP1, E2F8, BATF3, EME1, PRIM1, CALR, ECPAS, KIF20A, P4HA1, PPM1G, PLXNA1, MFN2, LRP8, CDC25A, ME2, DEPDC1, PTGER2, PLAGL2, NOB1, DOCK7, NCS1, PATL1, ABCF2, RABGGTB, CEP152, HNRNPDL, SLIRP, GEN1, SREBF1, CCND2, POMK, B3GALT6, NUDCD1, PBK, POLR2D, MYBL1, LIG1, RNF145, GSK3A, HOMER2, DIS3, LARP4, PUM3, HK2, CDCA7L, ARID5A, CCDC47, NHEJ1, MRPL17, PDS5B, GPR180, DCLRE1B, GPHN, NUDT21, MPHOSPH6, PNO1, RTN4, MTPAP, RFC2, ATP5PB, PRPS2, DNAJC11, CTPS1, MAP3K8, HSPA13, RPS26, PPME1, RFC3, PSMG3, NOM1, CAD, SLC25A22, CBFB, SELENOH, PIGW, SDAD1, EMC1, SLC36A4, MRPL12, PRDX1, IVNS1ABP, RRP15, IL9, GABPB1, ADAM15, EXOC5, NAA15, BCAP31, ACAT2, AGPAT5, NUBP1, QNG1, CENPM, EIF5B, ACVR1B, EGR2, OSBPL11, POC1A, SOCS4, HEATR1, IRAK1, MRPL47, CYP1B1, GLDC, NSMF, STRAP, EIF1AX, NDUFAF8, MOSPD1, CPSF3, HEATR6, RGS16, SFXN2, MLH1, MRPL14, EFTUD2, PPRC1, MICB, RFC4, MRPL58, SF3A3, MYO1D, PAQR4, NCBP1, SRSF4, IMPDH1, CCT5, HMGA1, DDB1, PRPF19, RAN, PHF6, MASTL, CD40LG, DIMT1, SOD1, ARHGAP11B, HNRNPF, RNH1, KARS1, MRPL22, DPH2, MTCH2, PUS7, INTS7, PFDN6, ABCF1, EIF4A3, DCTPP1, PSMA4, JMJD8, MRPL4, PM20D2, ATAD2, CDC123, NDC80, OTUD6B, CEP83, NLE1, AMD1, HSP90AA1, PGAM5, RFC5, NUP93, CAV1, CREM, MAP4, NUFIP1, FTSJ3, LRCH1, NOTCH1, AGPS, HAUS2, FHOD1, HIVEP3, SELENOT, ST7, MORF4L2, HNRNPD, NR4A2, SNAPC1, MRPS11, DHRS3, NUP85, LMNA, MRPS34, LSG1, PROSER1, ROMO1, HAT1, KAT2B, SPC25, RPL6, MCM7, CDCA2, GPAM, CDK2, MORC4, SNX9, PLK1, ACLY, DHX35, HSPD1, PPIA, NIBAN2, MYO1B, PIGX, CKAP2L, GTF3C6, CENPV, CYC1, HPGD, GUF1, BPNT2, CCL3L3, POLR3K, IMP4, PHGDH, RPP40, PBDC1, FAF1, H3C8, PHPT1, RPL7L1, KCNQ5, BZW1, PLPP1, CAPRIN1, RBBP8, ME1, PSMD14, ALG3, RCC2, IREB2, SRSF2, CDCA8, RRP1, NETO2, POP1, POLR1E, IFRD2, UTP25, AIMP2, CTNNAL1, MAL, EIF2A, AP1B1, SLC1A5, SCCPDH, NAPG, GSTP1, EIF3A, RBPJ, OLA1, GBP4, H1-5, RPF2, CMTM6, SLBP, MDM2, IL21R, PRMT1, NDUFA6, HCFC1, NCOA5, CMC2, HSD17B10, CPD, PRPF40A, SPPL2A, CHSY1, ITPRIPL1, IARS1, CENPF, EI24, TEDC1, CCNE1, DDX31, INO80, JAK3, HEATR3, SLC25A33, PTRH2, NRM, PLCB3, OSM, ATIC, HDGFL3, NSMCE1, GNAI3, CCR1, THAP12, FKBP4, STAT3, CHRAC1, IQCB1, FBXO6, NOL11, SUV39H1, EXOSC10, HMSD, KPNA2, MAD2L1, MLST8, HMGCS1, NEDD4, CENPN, BOLA3, GNG2, HMBS, RBM28, NUP133, MNAT1, IFNG, AIFM1, PSMA1, LRRCC1, MRPL27, DPH3, EXOSC5, PRMT5, SETBP1, CENPP, SUMO3, RIF1, RPP30, ARCN1, EBNA1BP2, BCL3, SNX10, MRPS35, BCOR, CD320, CD80, STX11, RPL10, EEF2KMT, ITPK1, QTRT2, GALNT1, PEA15, LSM3, PCLAF, RRP12, PTGIS, KIF4A, MMS22L, NSUN2, PSMD12, POLR1A, IER3IP1, DESI1, MYBL2, G0S2, MCMBP, SPEN, MTAP, NUS1, AEN, LYAR, PDP2, RBM3, PRCC, IFIH1, BTBD1, IDE, CYCS, PSMB7, HTATSF1, GORASP2, STOML2, SPTY2D1, NOC4L, SKA3, IPPK, PSMD13, NBN, SLC71A1, AHCY, ATAD5, AAR2, PAK1, GMNN, PPP1CC, RRM1, EZH2, MAPK6, MTREX, LTAP1, SRPK1, NOP2, LTV1, BUB1B, FAM120A, PITPNA, MYO19, GNA15, NUDT8, ICOS, IL22, POLR1G, BIRC3, PGRMC1, SMC2, PBRM1, SGO1, FURIN, LACC1, GBP1, GZMB, JUNB, PSPH, ARSB, EIF5A2, AURKA, BCAP29, SRSF10, ARFGAP3, MRTO4, PHLDA1, PKMYT1, GOT1, EIF2S1, NELFCD, EZR, MTMR2, HIC1, ERI1, CD70, PARK7, LIN9, CCDC85B, PSMA7, NUP35, ASPM, MANF, DPP4, INIP, CFAP20, DKC1, PSMB1, H3C7, SPATS2L, PNPO, SMG9, CYFIP1, PALB2, LDLR, FASTKD2, DNAJC21, CDC45, HRH2, DUSP5, BCL9, IL21, CCDC124, AHSA1, ETV7, MAP2K3, ALDH1B1, CENPB, RNF19B, SGO2, ILF3, HNRNPM, B4GALT2, ARHGAP31, ANKRD13B, ATN1, LETM1, CD83, HPRT1, MAPKAPK3, C5orf15, PXMP2, MAPRE1, PPP2R1B, NOLC1, NT5DC2, STMN1, AFDN, KPNB1, CUL1, DHX9, NT5DC3, OGFOD1, NAP1L1, EDARADD, DUSP12, KNTC1, MRPS7, EEF1B2, HAPLN3, ADO, NOL6, LAS1L, PSMC4, LIN54, FANCC, ACTN4, RAD51AP1, SACK1D, PRICKLE4, CAPZA2, RIOX2, RPL37, POGK, SEH1L, NAE1, AP4E1, PTPN7, MRPL57, PPIF, NASP, POLE2, NONO, CCL4L2, POLR1C, MCM10, FAM89A, CBX6, SH3BP2, DBR1, COL6A3, HASPIN, PLOD1, HNRNPA0, HSPBP1, ADGRA3, GMDS, PTPN11, HSP90B1, MRPL13, NUCKS1, SLC39A8, MRPL24, STT3B, LSM12, ATP5F1B, E2F1, COPS3, SKP2, NCAPG, CLTC, ARMC1, FNDC3B, EMP1, POFUT1, CHAF1A, SLC39A14, RASGRP3, DDIAS, DCUN1D5, PINX1, ADAM9, BMAL2, SRD5A3, SNRPF, SQOR, PIM3, IDH3A, SEC61A1, GTF2H3, COX5A, AK4, CASP3, HAUS5, SLC25A44, GLA, MICAL3, ENTPD7, PFAS, KLC2, BYSL, BUB1, SPAG1, POLE, PGK1, CDYL2, ELAC2, FANCL, GCLM, CHEK1, AHR, TSLIG3A, SNRPC, RAB11FIP1, SASS6, POLR3G, IPO11, PITPNB, ALDH18A1, ERI2, METTL1, SNAPC4, PCNA, FANCI, RRP36, NINJ1, SRPRB, ESF1, KDELR2, IMMT, ARPC1A, RGS1, PSMB2, MTF2, CENPO, RAD51C, CHKA, POLR3H, BRI3BP, NDUFS6, SFXN4, COQ2, LRRC40, RFLNB, BMS1, G6PD, MRPL15, PSMD8, SLC38A5, FTSJ1, FARSA, HMGCR, PHB1, CRTAM, CDKN1A, SUPT16H, SSRP1, H2AC8, POP4, SPTSSA, MCM8, SLC39A6, NCAPD3, PPP4R1, ILF2, PSMC3, CRELD2, ENO1, DDX49, H2AZ1, GPAA1, DPYSL2, POLR3D, MB21D2, NUP160, SRSF1, NDC1, STARD7, HIGD1A, DTYMK, PARPBP, RARS1, PRKCD, CHD1L, NEK2, H1-1, BRIP1, ESPL1, RRP9, EMC6, SNRPD3, POLR2K, MLEC, NFKBIA, NFKBIB, GFPT1, BEND3, GFM1, NUP58, MCM4, BUD31, FAM111B, REXO1, NUP205, SUZ12, KIFC1, BAZ1B, PSMD3, KIF2C, ABTB2, NPM3, SKA1, COQ9, AGFG1, RAD18, CKS1B, E2F7, SPAG5, IPO5, SMARCB1, RAB10, RPS27A, NUDT15, SRR, RAB22A, CHAC2, SMARCC1, COQ3, SLC35A4, FANCB, CIT, SAMD10, C4orf46, SNRPA, DLD, PRPF38A, DHRS7B, E2F4, PRDX3, LMNB1, KNL1, NPTN, FANCD2, NCAPG2, DAZAP1, NFIX, DGCR8, CDIN1, IPO4, MIF, COPG2, GPATCH4, CHD4, FANCA, RNGTT, HSPA5, SLC9A7, JUND, GPI, RNF213, KIF11, POLR2C, DNAJC9, LYPLA1, AATF, PRIM2, NUP188, SF3B3, HCCS, GNG5B, RAD1, PTGFRN, RANGRF, MYO1C, SETMAR, PLK4, CALU, AP3M2, SACS, CDC20, RUNX3, HMMR, KCNK5, HACD3, KRR1, EIF6, NFKB1, FLOT1, NFIC, POLA1, POLR3F, ATP6V0A2, DHX15, DOT1L, RPL23, EFNB1, ACACA, CD151, ORC6, SNRPD1, G3BP2, MRPL18, MRPL11, RALB, MTMR4, RPL13A, CENPW, SDHAF3, CRY1, KIF14, CD55, DYNLL2, STARD4, EIF3B, HELLS, NHP2, SRF, LLPH, RAB8A, RNF121, LACTB, SORD, CCDC86, CKAP5, PSMB6, DUSP23, CSF2, CDT1, BAG2, DARS2, SERF1B, GTF2A2, AP3D1, GJB2, PFN1, MAPK1IP1L, MSH2, SENP1, SLC25A10, NFKBIZ, PC, NXT1, CEP55, NAA25, BIRC5, EIF4EBP1, LHFPL6, SLC25A39, PRKDC, NACC1, RAD23A, CCNA2, SH2B3, SRM, FEN1, EPB41L2, CLSPN, FANCG, ATP13A3, KLHL18, GRWD1, BRCA2, RIC8A, IMPDH2, AUH, GART, ERLIN1, PKD2, SUV39H2, NLN, MRPS28, SNRPB2, PPAT, CYB5B, EARS2, MRPS10, ANLN, CCNE2, PRPF4, H2BC14, ANAPC1, ATP1B3, RSL1D1, HSPH1, RPN1, SND1, APOO, ABCE1, BCCIP, PGD, SAAL1, POLE3, CCNB1, ICMT, POLR2E, INTS2, EPAS1, GBE1, SDF2L1, CDCA4, CPAP, DNA2, KDM1A, MYOF, ARL13B, ZNG1A, RTRAF, STX3, SLC43A3, SEPHS1, GGH, PHLPP1, CDC5L, ACSL4, FIGNL1, EOGT, CCDC43, NUDT19, SKA2, GZMA, LRRC59, PSMB3, DESI2, CLUH, PTMA, E2F2, PWP2, MPDU1, FIRRM, SEC11C, CCT3, MCM3, ARID3B, BRCA1, SMIM13, RPL7A, EPOP, G3BP1, ODC1, PSMD1, CARM1, EXOSC8, METTL26, MAK16, PSMD6, DLAT, GSTCD, FUT8, GTSE1, MIOS, HUWE1, RNF144A, CDKN3, POP7, CSTF2, ADRM1, EXOC6, STT3A, NDUFA2, MBD2, RANGAP1, ING2, PSMD11, EED, ELAVL1, NUF2, PDCD5, HSPA8, POC1B, RPL22L1, MCOLN2, RTCB, CCNF, RLIG1, METAP2, KPNA6, POLR2H, POLA2, AHCTF1, CLPB, CCDC6, IL23R, DOLPP1, ALAS1, ENDOD1, DHCR7, DBI, PAICS, DEK, MCM2, SNRPB, CNOT9, PSME3, PCGF6
Column: elife-23190-fig1.xlsx-Venn_analysis_-_Up-regulated-1728_common_elements_in_6_4_kPa_and_100_kPa

Paper: PMC5464771 (part 1 of 2)
